Source: Rummagene, which extracts columns of genes from supplementary tables. Genes are given as human symbols even where the study used another organism, and not in the table's order.

Genes (10): CXCL11, HLA-A, IL12B, IL18RAP, PFKL, SERPINE1, SLC25A1, TANK, TAPBPL, TCF7L2
Column: MOL2-14-2814-s010.docx-0-Gene
Caption: Table S1. Primers used in this study  Click here for additional data file

Genes (460): ABI1, ACHE, ACVRL1, ADAMTS1, ADAMTS8, ADRA1A, ADRA1B, ADRA1D, ADRA2A, AGGF1, AIF1, AIMP1, ALOX12, ALOX15B, ANG, APC, APPL1, APPL2, ARHGEF1, ARHGEF2, ARTN, ATP8A2, BAP1, BCAR1, BCAT1, BIN1, BMI1, BMP10, BMPR2, BNC1, BNIPL, BRCA1, BRCA2, BST2, BTC, BTG1, BTG2, BTG3, BTG4, BUB1, BUB3, CADM1, CALCA, CAPN1, CAPNS1, CBFA2T2, CBFA2T3, CCDC88A, CCKBR, CCL23, CCL3L3, CD160, CD164, CD24, CD274, CD276, CD28, CD33, CD3E, CD40LG, CD47, CD70, CD74, CD79A, CD81, CD86, CDC123, CDC14A, CDC16, CDC25A, CDC25B, CDC25C, CDC27, CDC6, CDC7, CDCA7, CDH13, CDK10, CDK13, CDK2, CDK4, CDK5, CDK5R1, CDK6, CDK7, CDK9, CDKN1A, CDKN1C, CDKN2A, CDKN2B, CDKN2C, CDKN2D, CDKN3, CEP43, CGREF1, CGRRF1, CHEK1, CHRM1, CHRM3, CHRM4, CHRM5, CHRNA10, CHRNA7, CKS1B, CKS2, CLEC11A, CLK1, CNOT8, COL18A1, COL4A3, CREG1, CRIP1, CRIPTO, CRTAM, CSE1L, CSF1, CSF1R, CSF3, CTBP1, CTBP2, CTF1, CTNNBIP1, CUL1, CUL2, CUL3, CUL4A, CUL5, CXCL1, CXCL10, CXCL5, CXCR2, DAB2, DCTN2, DDX11, DERL2, DHPS, DKC1, DLEC1, DLG1, DLG5, DNAJA2, DRC4, DTYMK, DUSP22, E2F1, E4F1, EDN1, EEF1E1, EGFR, EGR4, EHF, EID2, EIF2AK2, EIF5A, EIF5A2, ELANE, ELF4, ELF5, ELN, EMP1, EMP2, EMP3, ENPEP, ENPP7, EPHB4, EPS15, EPS8, ERBB2, ERBB4, ERF, ERG, ETS1, FABP3, FABP6, FABP7, FASTKD4, FES, FGF10, FGF18, FGF4, FGF5, FGF6, FGFBP1, FLT1, FLT3, FLT4, FOSL1, FOXO4, FOXP3, FRK, FSCN1, FTH1, FYRD1, FZD3, GAB1, GAS6, GCG, GFI1B, GHRL, GLI1, GLI2, GLMN, GLP2R, GML, GNL3, GNRH1, GPC4, GPNMB, GPX1, GTPBP4, HCLS1, HDGF, HELLS, HGS, HOXC10, HTR1A, ICOSLG, IFITM1, IFRD2, IGF1, IGF1R, IGFBP4, IGFBP6, IGFBP7, IL12B, IL12RB1, IL15, IL15RA, IL1A, IL1B, IL2, IL21, IL27, IL2RA, IL3, IL31RA, IL4, IL5RA, IL6, IL6R, IL7, IL9, IL9R, ING1, ING4, ING5, INHA, INSIG1, INSL4, IRF2, ISG20, JAG2, KAT2B, KHDRBS1, KIF15, KIF2C, KITLG, KLF10, KLF11, KLF4, KLK8, KRT16, KRT2, KRT4, LAMA1, LAMB1, LAMP3, LDOC1, LGI1, LIF, LMO1, LRP1, LRP5, LRPAP1, LST1, LY86, LYN, MAGED1, MAP3K11, MAPRE1, MAPRE2, MARK4, MAS1, MATK, MCTS1, MDM2, MFN2, MIF, MKI67, MNAT1, MNT, MS4A2, MST1R, MT3, MXD1, MXD4, MXI1, MYC, MYO16, NAA35, NAB2, NAMPT, NAP1L1, NASP, NCK1, NCK2, NDN, NDP, NDUFS4, NF1, NF2, NME1, NOP2, NOTCH2, NOX4, NPY, NR6A1, NRP1, NUDC, NUP62, OPRM1, OSM, OSMR, PA2G4, PCNA, PDAP1, PDGFA, PDGFRA, PDS5B, PDZK1, PEMT, PGF, PIM1, PIM2, PLG, PLK1, POLA1, POU1F1, POU3F2, PPARD, PPM1D, PRDM4, PRDX1, PRG4, PRKD1, PRKRA, PRL, PRMT5, PROK2, PRTN3, PTCH1, PTEN, PTHLH, PTK2B, PTN, PTPRC, PYY, QSOX1, RACGAP1, RAF1, RAPGEF3, RARRES1, RASGRP4, RBBP4, RBBP7, RBFOX2, REG1A, REG1B, REG3A, RERG, RHOG, RPS27, RPS4X, RUNX3, S100A11, S100B, S1PR2, SCG2, SCIN, SERPINF1, SERTAD1, SESN1, SFN, SFTPD, SIPA1, SIRPG, SKP2, SLAMF1, SPDYA, SPEG, SPHK1, SPOCK1, SRA1, SST, SSTR1, SSTR5, STAMBP, STIL, SYK, TACSTD2, TAL1, TBC1D8, TBX2, TBX3, TBX5, TCF19, TCFL5, TCIRG1, TFDP1, TGFA, TGFB1I1, TGFB2, TGFBI, TGFBR1, TGFBR2, THPO, TIMELESS, TIMP1, TIPIN, TM4SF4, TNFRSF11A, TNFRSF17, TNFRSF8, TNFRSF9, TNFSF13, TNFSF13B, TNFSF15, TNFSF4, TNFSF9, TOB1, TOB2, TP53, TP53I11, TPX2, TRAIP, TRIB1, TRIM27, TSC1, TSHR, TSPAN31, TSPO, TSPY1, TTK, TUSC2, TXN, UBE2V2, UBR5, UHRF2, UMOD, USP8, UTP20, VEGFA, VEGFB, VHL, VIP, VIPR1, VTI1B, ZEB1, ZFP36L2, ZMYND11
Column: MOL2-14-2814-s014.xlsx-Sheet1-METABRIC
Caption: Appendix S2. Cell proliferation correlation  Click here for additional data file

Genes (505): ABI1, ACHE, ACVRL1, ADAMTS1, ADAMTS8, ADGRB1, ADRA1A, ADRA1B, ADRA1D, ADRA2A, AGGF1, AIF1, AIMP1, ALOX12, ALOX15B, ANG, APC, APPL1, APPL2, AREG, ARHGEF1, ARHGEF2, ARTN, ATP5IF1, ATP8A2, B4GALT7, BAP1, BCAR1, BCAT1, BIN1, BLZF1, BMI1, BMP10, BMPR2, BNC1, BNIPL, BRCA1, BRCA2, BST2, BTC, BTG1, BTG2, BTG3, BTG4, BUB1, BUB1B, BUB3, CADM1, CALCA, CAPN1, CAPNS1, CBFA2T2, CBFA2T3, CCDC88A, CCKBR, CCL14, CCL23, CD160, CD164, CD24, CD274, CD276, CD28, CD33, CD3E, CD40LG, CD47, CD70, CD74, CD79A, CD81, CD86, CDC123, CDC14A, CDC16, CDC25A, CDC25B, CDC25C, CDC27, CDC6, CDC7, CDCA7, CDH13, CDK10, CDK11B, CDK13, CDK2, CDK3, CDK4, CDK5, CDK5R1, CDK6, CDK7, CDK9, CDKN1A, CDKN1C, CDKN2A, CDKN2B, CDKN2C, CDKN2D, CDKN3, CEP43, CGREF1, CGRRF1, CHEK1, CHRM1, CHRM3, CHRM4, CHRM5, CHRNA10, CHRNA7, CIAO1, CKLF, CKS1B, CKS2, CLEC11A, CLK1, CNOT8, COL18A1, COL4A3, CREG1, CRIP1, CRIPTO, CRTAM, CSE1L, CSF1, CSF1R, CSF3, CTBP1, CTBP2, CTF1, CTNNBIP1, CUL1, CUL2, CUL3, CUL4A, CUL5, CXCL1, CXCL10, CXCL5, CXCL8, CXCR2, DAB2, DCTN2, DDX11, DERL2, DHPS, DKC1, DLEC1, DLG1, DLG5, DNAJA2, DNPH1, DRC4, DTYMK, DUSP22, E2F1, E4F1, EBI3, EDN1, EEF1E1, EGFR, EGR4, EHF, EID2, EIF2AK2, EIF5A, EIF5A2, ELANE, ELF4, ELF5, ELN, EMP1, EMP2, EMP3, ENPEP, ENPP7, EPGN, EPHB4, EPS15, EPS8, ERBB2, ERBB4, EREG, ERF, ERG, ETS1, EVI5, FABP3, FABP6, FABP7, FASTKD4, FES, FGF10, FGF18, FGF4, FGF5, FGF6, FGF7, FGFBP1, FLT1, FLT3, FLT3LG, FLT4, FOSL1, FOXO4, FOXP3, FRK, FSCN1, FTH1, FYRD1, FZD3, GAB1, GAS6, GCG, GFI1B, GHRL, GLI1, GLI2, GLMN, GLP2R, GML, GNL3, GNRH1, GPC4, GPNMB, GTPBP4, HCLS1, HDGF, HELLS, HGS, HOXC10, HTR1A, ICOSLG, IFITM1, IFNL1, IFRD2, IGF1, IGF1R, IGFBP4, IGFBP6, IGFBP7, IL11, IL12B, IL12RB1, IL12RB2, IL15, IL15RA, IL18, IL1A, IL1B, IL2, IL21, IL27, IL2RA, IL3, IL31RA, IL4, IL5RA, IL6, IL6R, IL7, IL9, IL9R, ING1, ING4, ING5, INHA, INSIG1, INSL4, IRF2, ISG20, JAG2, KAT2B, KHDRBS1, KIF15, KIF2C, KITLG, KLF10, KLF11, KLF4, KLK8, KRT16, KRT2, KRT4, LAMA1, LAMB1, LAMC1, LAMP3, LDOC1, LGI1, LIF, LMO1, LRP1, LRP5, LRPAP1, LST1, LY86, LYN, MAGED1, MAP3K11, MAPRE1, MAPRE2, MARK4, MAS1, MATK, MCTS1, MDM2, MDM4, MFN2, MIA, MIF, MKI67, MNAT1, MNT, MPL, MS4A2, MST1R, MT3, MTCP1, MXD1, MXD4, MXI1, MYC, MYO16, NAA35, NAB2, NAMPT, NANOG, NAP1L1, NASP, NCK1, NCK2, NDN, NDP, NDUFS4, NF1, NF2, NME1, NME2, NOP2, NOTCH2, NOX4, NPM1, NPY, NR6A1, NRDC, NRP1, NUDC, NUP62, OPRM1, OSM, OSMR, PA2G4, PAWR, PCNA, PDAP1, PDF, PDGFA, PDGFRA, PDS5B, PDZK1, PEMT, PGF, PIM1, PIM2, PLG, PLK1, POLA1, POU1F1, POU3F2, PPARD, PPM1D, PRDM4, PRDX1, PRG4, PRKD1, PRKRA, PRL, PRMT5, PROK2, PRTN3, PTCH1, PTEN, PTHLH, PTK2B, PTN, PTPRC, PYY, QSOX1, RACGAP1, RAF1, RAPGEF3, RARRES1, RASGRP4, RBBP4, RBBP7, RBFOX2, REG1A, REG1B, REG3A, RERG, RHOG, RPS27, RPS4X, RUNX3, S100A11, S100B, S1PR2, S1PR3, SCG2, SCIN, SERPINF1, SERTAD1, SESN1, SFN, SFTPD, SIPA1, SIRPG, SKP2, SLAMF1, SLC29A2, SPDYA, SPEG, SPHK1, SPOCK1, SRA1, SSR1, SST, SSTR1, SSTR2, SSTR3, SSTR4, SSTR5, STAMBP, STIL, SYK, TACSTD2, TAL1, TBC1D8, TBX2, TBX3, TBX5, TCF19, TCFL5, TCIRG1, TENM1, TFDP1, TGFA, TGFB1I1, TGFB2, TGFBI, TGFBR1, TGFBR2, THAP12, THPO, TIMELESS, TIMP1, TIPIN, TM4SF4, TNFRSF11A, TNFRSF17, TNFRSF8, TNFRSF9, TNFSF12, TNFSF13, TNFSF13B, TNFSF15, TNFSF4, TNFSF8, TNFSF9, TOB1, TOB2, TP53, TP53I11, TPX2, TRAIP, TRIB1, TRIM27, TSC1, TSHR, TSPAN31, TSPO, TTK, TUSC2, TXN, UBE2V2, UBR5, UHRF1, UHRF2, UMOD, USP8, UTP20, VEGFA, VEGFB, VEGFD, VHL, VIP, VIPR1, VIRMA, VTI1B, ZEB1, ZFP36L2, ZMYND11, ZPR1
Column: MOL2-14-2814-s014.xlsx-Sheet1-TCGA
Caption: Appendix S2. Cell proliferation correlation  Click here for additional data file

Genes (303): ABL1, ACVR1, ACVR1B, AFAP1L2, AHR, AIF1, AKAP8, ALOX15B, ANAPC10, ANAPC11, ANAPC2, ANAPC4, ANAPC5, ANLN, APBB1, APBB2, APC, ARAP1, ASNS, ATM, ATR, AURKA, BCAT1, BCCIP, BIRC5, BMP2, BMP4, BMP7, BOLL, BRCA2, BRSK1, BTG3, BTG4, BUB1, BUB1B, CCNA1, CCNA2, CCND1, CCND2, CCND3, CCNE2, CCNG1, CCNG2, CCNK, CCNT1, CCNT2, CCP110, CD28, CDC123, CDC16, CDC20, CDC23, CDC25A, CDC25B, CDC25C, CDC27, CDC37, CDC45, CDC6, CDC7, CDCA5, CDK10, CDK13, CDK2, CDK2AP1, CDK4, CDK5R1, CDK5R2, CDK5RAP1, CDK5RAP3, CDK6, CDK7, CDKN1A, CDKN1B, CDKN1C, CDKN2A, CDKN2B, CDKN2C, CDKN2D, CDKN3, CDT1, CENPE, CENPF, CEP250, CETN1, CETN3, CHEK1, CHEK2, CHFR, CHMP1A, CITED2, CKAP5, CKS1B, CKS2, CLIP1, CNTROB, CUL1, CUL2, CUL3, CUL4A, CUL5, CXCL8, DBF4, DCTN2, DCTN3, DDB1, DDX11, DHRS2, DIRAS3, DLG1, DLGAP5, DMC1, DTYMK, E2F1, EGF, EGFL6, EIF4G2, ERCC2, ERCC3, EREG, ERN1, ESPL1, FANCG, FASTKD4, FBXO5, FOXC1, FOXN3, FOXO4, FYRD1, GADD45A, GAS1, GFI1, GFI1B, GML, GMNN, GPS1, GPS2, GSPT1, GTF2H1, GTPBP4, HCFC1, HERC5, HEXIM1, HEXIM2, HPGD, HSPA2, HUS1, IFNW1, ING4, INHA, INHBA, JMY, KAT2B, KATNA1, KHDRBS1, KIF11, KIF15, KIF22, KIF23, KIF25, KIF2C, KNTC1, KPNA2, KRT7, LATS1, LATS2, LIG3, MAD2L1, MAD2L2, MADD, MAP2K6, MAP3K11, MAPK12, MCM2, MDM4, MFN2, MLF1, MNAT1, MPHOSPH6, MPHOSPH9, MSH4, MYC, MYH10, MYO16, NAE1, NASP, NBN, NCAPH, NDC80, NDE1, NEK11, NEK2, NEK6, NOLC1, NOTCH2, NPM1, NPM2, NUMA1, NUSAP1, PA2G4, PAFAH1B1, PAM, PBRM1, PCBP4, PDS5B, PFDN1, PIM2, PIN1, PKMYT1, PLAGL1, PLK1, PML, POLA1, POLD1, POLE, PPM1G, PPP1R13B, PPP1R15A, PPP1R9B, PPP5C, PPP6C, PRC1, PRMT5, PRUNE2, PTEN, PTPRC, RABGAP1, RACGAP1, RAD1, RAD17, RAD21, RAD50, RAD51, RAD51B, RAD51D, RAD52, RAD54B, RAD54L, RAD9A, RAN, RASSF1, RB1, RBBP8, RCC1, REC8, RGCC, RHOB, RINT1, RPRM, RUNX3, SAC3D1, SASS6, SERTAD1, SESN1, SH3BP4, SIK1, SKP2, SMAD3, SMC1A, SMC3, SMC4, SPDYA, SPHK1, SPO11, STAG3, STK11, STMN1, STRN3, SUGT1, SUN2, SYCP1, TAF1, TAF1L, TARDBP, TBX3, TGFA, TGFB1, TGFB2, TIMELESS, TIPIN, TMEM8B, TOP3A, TP53, TP53BP2, TPD52L1, TPX2, TRIAP1, TTK, TTN, TUBE1, TUBG1, UBB, UBE2C, UHMK1, UHRF2, UPF1, USH1C, USP16, XPC, XRCC2, ZBTB17, ZW10, ZWINT
Column: MOL2-14-2814-s014.xlsx-Sheet1-GSE58812
Caption: Appendix S2. Cell proliferation correlation  Click here for additional data file

Genes (508): ABI1, ACHE, ACVRL1, ADAMTS1, ADAMTS8, ADGRB1, ADRA1A, ADRA1B, ADRA1D, ADRA2A, AGGF1, AIF1, AIMP1, ALOX12, ALOX15B, ANG, APC, APPL1, APPL2, AREG, ARHGEF1, ARHGEF2, ARTN, ATP5IF1, ATP8A2, B4GALT7, BAP1, BCAR1, BCAT1, BIN1, BLZF1, BMI1, BMP10, BMPR2, BNC1, BNIPL, BRCA1, BRCA2, BST2, BTC, BTG1, BTG2, BTG3, BTG4, BUB1, BUB1B, BUB3, CADM1, CALCA, CAPN1, CAPNS1, CBFA2T2, CBFA2T3, CCDC88A, CCKBR, CCL14, CCL23, CCN1, CD160, CD164, CD24, CD274, CD276, CD28, CD33, CD3E, CD40LG, CD47, CD70, CD74, CD79A, CD81, CD86, CDC123, CDC14A, CDC16, CDC25A, CDC25B, CDC25C, CDC27, CDC6, CDC7, CDCA7, CDH13, CDK10, CDK11B, CDK13, CDK2, CDK3, CDK4, CDK5, CDK5R1, CDK6, CDK7, CDK9, CDKN1A, CDKN1C, CDKN2A, CDKN2B, CDKN2C, CDKN2D, CDKN3, CEP43, CGREF1, CGRRF1, CHEK1, CHRM1, CHRM3, CHRM4, CHRM5, CHRNA10, CHRNA7, CIAO1, CKLF, CKS1B, CKS2, CLEC11A, CLK1, CNOT8, COL18A1, COL4A3, CREG1, CRIP1, CRIPTO, CRTAM, CSE1L, CSF1, CSF1R, CSF3, CTBP1, CTBP2, CTF1, CTNNBIP1, CUL1, CUL2, CUL3, CUL4A, CUL5, CXCL1, CXCL10, CXCL5, CXCL8, CXCR2, DAB2, DCTN2, DDX11, DERL2, DHPS, DKC1, DLEC1, DLG1, DLG5, DNAJA2, DNPH1, DRC4, DTYMK, DUSP22, E2F1, E4F1, EBI3, EDN1, EEF1E1, EGFR, EGR4, EHF, EID2, EIF2AK2, EIF5A, EIF5A2, ELANE, ELF4, ELF5, ELN, EMP1, EMP2, EMP3, ENPEP, ENPP7, EPGN, EPHB4, EPS15, EPS8, ERBB2, ERBB4, EREG, ERF, ERG, ETS1, EVI5, FABP3, FABP6, FABP7, FASTKD4, FES, FGF10, FGF18, FGF4, FGF5, FGF6, FGF7, FGFBP1, FLT1, FLT3, FLT3LG, FLT4, FOSL1, FOXO4, FOXP3, FRK, FSCN1, FTH1, FYRD1, FZD3, GAB1, GAS6, GCG, GFI1B, GHRL, GLI1, GLI2, GLMN, GLP2R, GML, GNL3, GNRH1, GPC4, GPNMB, GPX1, GTPBP4, HCLS1, HDGF, HELLS, HGS, HOXC10, HTR1A, ICOSLG, IFITM1, IFNL1, IFRD2, IGF1, IGF1R, IGFBP4, IGFBP6, IGFBP7, IL11, IL12B, IL12RB1, IL12RB2, IL15, IL15RA, IL18, IL1A, IL1B, IL2, IL21, IL27, IL2RA, IL3, IL31RA, IL4, IL5RA, IL6, IL6R, IL7, IL9, ING1, ING4, ING5, INHA, INSIG1, INSL4, IRF2, ISG20, JAG2, KAT2B, KHDRBS1, KIF15, KIF2C, KITLG, KLF10, KLF11, KLF4, KLK8, KRT16, KRT2, KRT4, LAMA1, LAMB1, LAMC1, LAMP3, LDOC1, LGI1, LIF, LMO1, LRP1, LRP5, LRPAP1, LST1, LY86, LYN, MAGED1, MAP3K11, MAPRE1, MAPRE2, MARK4, MAS1, MATK, MCTS1, MDM2, MDM4, MFN2, MIA, MIF, MKI67, MNAT1, MNT, MPL, MS4A2, MST1R, MT3, MTCP1, MXD1, MXD4, MXI1, MYC, MYO16, NAA35, NAB2, NAMPT, NANOG, NAP1L1, NASP, NCK1, NCK2, NDN, NDP, NDUFS4, NF1, NF2, NME1, NME2, NOP2, NOTCH2, NOX4, NPM1, NPY, NR6A1, NRDC, NRP1, NUDC, NUP62, OPRM1, OSM, OSMR, PA2G4, PAWR, PCNA, PDAP1, PDF, PDGFA, PDGFRA, PDS5B, PDZK1, PEMT, PGF, PIM1, PIM2, PLAAT4, PLG, PLK1, POLA1, POU1F1, POU3F2, PPARD, PPM1D, PRDM4, PRDX1, PRG4, PRKD1, PRKRA, PRL, PRMT5, PROK2, PRTN3, PTCH1, PTEN, PTHLH, PTK2B, PTN, PTPRC, PYY, QSOX1, RACGAP1, RAF1, RAPGEF3, RARRES1, RASGRP4, RBBP4, RBBP7, RBFOX2, REG1A, REG1B, REG3A, RERG, RHOG, RPS27, RPS4X, RUNX3, S100A11, S100B, S1PR2, S1PR3, SCG2, SCIN, SERPINF1, SERTAD1, SESN1, SFN, SFTPD, SIPA1, SIRPG, SKP2, SLAMF1, SLC29A2, SPDYA, SPEG, SPHK1, SPOCK1, SRA1, SSR1, SST, SSTR1, SSTR2, SSTR3, SSTR4, SSTR5, STAMBP, STIL, SYK, TACSTD2, TAL1, TBC1D8, TBX2, TBX3, TBX5, TCF19, TCFL5, TCIRG1, TENM1, TFDP1, TGFA, TGFB1I1, TGFB2, TGFBI, TGFBR1, TGFBR2, THAP12, THPO, TIMELESS, TIMP1, TIPIN, TM4SF4, TNFRSF11A, TNFRSF17, TNFRSF8, TNFRSF9, TNFSF12, TNFSF13, TNFSF13B, TNFSF15, TNFSF4, TNFSF8, TNFSF9, TOB1, TOB2, TP53, TP53I11, TPX2, TRAIP, TRIB1, TRIM27, TSC1, TSHR, TSPAN31, TSPO, TSPY1, TTK, TUSC2, TXN, UBE2V2, UBR5, UHRF1, UHRF2, UMOD, USP8, UTP20, VEGFA, VEGFB, VEGFD, VHL, VIP, VIPR1, VIRMA, VTI1B, ZEB1, ZFP36L2, ZMYND11, ZPR1
Column: MOL2-14-2814-s014.xlsx-Sheet1-FUSCC
Caption: Appendix S2. Cell proliferation correlation  Click here for additional data file

Genes (289): ABL1, ACVR1, ACVR1B, AFAP1L2, AHR, AIF1, AKAP8, ALOX15B, ANAPC10, ANAPC11, ANAPC2, ANAPC4, ANAPC5, ANLN, APBB1, APC, ARAP1, ASNS, ATM, ATR, ATRIP, AURKA, BCAT1, BCCIP, BIRC5, BMP2, BMP4, BMP7, BOLL, BRCA2, BRSK1, BTG3, BTG4, BUB1, CCNA1, CCNA2, CCND1, CCND2, CCND3, CCNE2, CCNG1, CCNG2, CCNK, CCNT1, CCNT2, CD28, CDC123, CDC16, CDC20, CDC23, CDC25A, CDC25B, CDC25C, CDC27, CDC37, CDC45, CDC6, CDC7, CDCA5, CDK10, CDK13, CDK2, CDK4, CDK5R1, CDK5R2, CDK5RAP1, CDK5RAP3, CDK6, CDK7, CDKN1A, CDKN1B, CDKN1C, CDKN2A, CDKN2B, CDKN2C, CDKN2D, CDKN3, CENPE, CENPF, CEP250, CETN1, CETN3, CHEK1, CHEK2, CHFR, CHMP1A, CIT, CITED2, CKAP5, CKS1B, CKS2, CLIP1, CNTROB, CUL1, CUL2, CUL3, CUL4A, CUL5, DBF4, DCTN2, DCTN3, DDB1, DDX11, DHRS2, DIRAS3, DLG1, DLGAP5, DMC1, DTYMK, E2F1, EGF, EGFL6, EIF4G2, ERCC2, ERCC3, ERN1, ESPL1, FANCG, FASTKD4, FBXO5, FOXC1, FOXN3, FOXO4, FYRD1, GADD45A, GAS1, GFI1B, GML, GMNN, GPS1, GPS2, GSPT1, GTF2H1, GTPBP4, HCFC1, HEXIM2, HPGD, HSPA2, HUS1, IFNW1, ING4, INHA, INHBA, JMY, KAT2B, KATNA1, KHDRBS1, KIF11, KIF15, KIF22, KIF23, KIF25, KIF2C, KNTC1, KPNA2, KRT7, LATS1, LATS2, LIG3, MAD2L1, MAD2L2, MADD, MAP2K6, MAP3K11, MAPK12, MCM2, MFN2, MLF1, MNAT1, MPHOSPH6, MPHOSPH9, MSH4, MSH5, MYC, MYH10, MYO16, NAE1, NASP, NBN, NCAPH, NDC80, NDE1, NEK11, NEK2, NEK6, NOLC1, NOTCH2, NUMA1, NUSAP1, PA2G4, PAFAH1B1, PAM, PBRM1, PCBP4, PDS5B, PFDN1, PIM2, PIN1, PKMYT1, PLAGL1, PLK1, PML, POLA1, POLD1, POLE, PPM1G, PPP1R13B, PPP1R15A, PPP1R9B, PPP2R3B, PPP5C, PPP6C, PRC1, PRMT5, PRUNE2, PTEN, PTPRC, RABGAP1, RACGAP1, RAD1, RAD17, RAD21, RAD50, RAD51, RAD54B, RAD54L, RAD9A, RAN, RASSF1, RB1, RBBP8, RCC1, REC8, RHOB, RINT1, RPRM, RUNX3, SAC3D1, SASS6, SERTAD1, SESN1, SH3BP4, SIK1, SKP2, SMAD3, SMC1A, SMC3, SMC4, SPDYA, SPHK1, SPO11, STAG3, STK11, STMN1, STRN3, SUGT1, SUN2, SYCP1, TAF1, TAF1L, TARDBP, TBX3, TGFA, TGFB1, TGFB2, TIMELESS, TIPIN, TMEM8B, TOP3A, TP53, TP53BP2, TPD52L1, TPX2, TRIAP1, TTK, TTN, TUBE1, TUBG1, UBB, UBE2C, UHMK1, UHRF2, UPF1, USH1C, USP16, XPC, ZBTB17, ZW10, ZWINT
Column: MOL2-14-2814-s013.xlsx-Sheet1-METABRIC
Caption: Appendix S1. Cell cycle correlation  Click here for additional data file

Genes (313): ABL1, ACVR1, ACVR1B, AFAP1L2, AHR, AIF1, AKAP8, ALOX15B, ANAPC10, ANAPC11, ANAPC2, ANAPC4, ANAPC5, ANLN, APBB1, APBB2, APC, ARAP1, ASNS, ATM, ATR, ATRIP, AURKA, BCAT1, BCCIP, BIRC5, BMP2, BMP4, BMP7, BOLL, BRCA2, BRSK1, BTG3, BTG4, BUB1, BUB1B, CCNA1, CCNA2, CCND1, CCND2, CCND3, CCNE2, CCNG1, CCNG2, CCNK, CCNT1, CCNT2, CCP110, CD28, CDC123, CDC16, CDC20, CDC23, CDC25A, CDC25B, CDC25C, CDC27, CDC37, CDC45, CDC6, CDC7, CDCA5, CDK10, CDK13, CDK2, CDK2AP1, CDK4, CDK5R1, CDK5R2, CDK5RAP1, CDK5RAP3, CDK6, CDK7, CDKN1A, CDKN1B, CDKN1C, CDKN2A, CDKN2B, CDKN2C, CDKN2D, CDKN3, CDT1, CENPE, CENPF, CEP250, CETN1, CETN3, CHEK1, CHEK2, CHFR, CHMP1A, CIT, CITED2, CKAP5, CKS1B, CKS2, CLIP1, CNTROB, CUL1, CUL2, CUL3, CUL4A, CUL5, CXCL8, DBF4, DCTN2, DCTN3, DDB1, DDX11, DHRS2, DIRAS3, DLG1, DLGAP5, DMC1, DTYMK, E2F1, EGF, EGFL6, EIF4G2, EPGN, ERCC2, ERCC3, EREG, ERN1, ESPL1, FANCG, FASTKD4, FBXO5, FOXC1, FOXN3, FOXO4, FYRD1, GADD45A, GAS1, GFI1, GFI1B, GML, GMNN, GPS1, GPS2, GSPT1, GTF2H1, GTPBP4, HCFC1, HERC5, HEXIM1, HEXIM2, HPGD, HSPA2, HUS1, IFNW1, ING4, INHA, INHBA, JMY, KAT2B, KATNA1, KHDRBS1, KIF11, KIF15, KIF22, KIF23, KIF25, KIF2C, KNTC1, KPNA2, KRT7, LATS1, LATS2, LIG3, MAD2L1, MAD2L2, MADD, MAP2K6, MAP3K11, MAP3K20, MAPK12, MCM2, MDM4, MFN2, MLF1, MNAT1, MPHOSPH6, MPHOSPH9, MRE11, MSH4, MSH5, MYC, MYH10, MYO16, NAE1, NASP, NBN, NCAPH, NDC80, NDE1, NEK11, NEK2, NEK6, NOLC1, NOTCH2, NPM1, NPM2, NUMA1, NUSAP1, P3H4, PA2G4, PAFAH1B1, PAM, PBRM1, PCBP4, PDS5B, PFDN1, PIM2, PIN1, PKMYT1, PLAGL1, PLK1, PML, POLA1, POLD1, POLE, PPM1G, PPP1R13B, PPP1R15A, PPP1R9B, PPP2R3B, PPP5C, PPP6C, PRC1, PRMT5, PRUNE2, PTEN, PTPRC, RABGAP1, RACGAP1, RAD1, RAD17, RAD21, RAD50, RAD51, RAD51B, RAD51D, RAD52, RAD54B, RAD54L, RAD9A, RAN, RASSF1, RB1, RBBP8, RCC1, REC8, RGCC, RHOB, RINT1, RPRM, RUNX3, SAC3D1, SASS6, SERTAD1, SESN1, SH3BP4, SIK1, SKP2, SMAD3, SMC1A, SMC3, SMC4, SPDYA, SPHK1, SPO11, STAG3, STK11, STMN1, STRN3, SUGT1, SUN2, SYCP1, TAF1, TAF1L, TARDBP, TBX3, TENT4A, TGFA, TGFB1, TGFB2, TIMELESS, TIPIN, TMEM8B, TOP3A, TP53, TP53BP2, TPD52L1, TPX2, TRIAP1, TTK, TTN, TUBE1, TUBG1, UBB, UBE2C, UHMK1, UHRF2, UPF1, USH1C, USP16, VIRMA, XPC, XRCC2, ZBTB17, ZW10, ZWINT
Column: MOL2-14-2814-s013.xlsx-Sheet1-TCGA
Caption: Appendix S1. Cell cycle correlation  Click here for additional data file

Genes (488): ABI1, ACHE, ACVRL1, ADAMTS1, ADAMTS8, ADRA1A, ADRA1B, ADRA1D, ADRA2A, AGGF1, AIF1, AIMP1, ALOX12, ALOX15B, ANG, APC, APPL1, APPL2, AREG, ARHGEF1, ARHGEF2, ARTN, ATP8A2, B4GALT7, BAP1, BCAR1, BCAT1, BHLHE40, BIN1, BLZF1, BMP10, BMPR2, BNC1, BNIPL, BRCA1, BRCA2, BST2, BTC, BTG1, BTG2, BTG3, BTG4, BUB1, BUB1B, BUB3, CADM1, CALCA, CAPN1, CAPNS1, CBFA2T2, CBFA2T3, CCDC88A, CCKBR, CCL23, CD160, CD164, CD24, CD274, CD276, CD28, CD33, CD3E, CD40LG, CD47, CD70, CD74, CD79A, CD81, CD86, CDC123, CDC14A, CDC16, CDC25A, CDC25B, CDC25C, CDC27, CDC6, CDC7, CDCA7, CDH13, CDK10, CDK13, CDK2, CDK4, CDK5, CDK5R1, CDK6, CDK7, CDK9, CDKN1A, CDKN1C, CDKN2A, CDKN2B, CDKN2C, CDKN2D, CDKN3, CEP43, CGREF1, CGRRF1, CHEK1, CHRM1, CHRM3, CHRM4, CHRM5, CHRNA10, CIAO1, CKLF, CKS1B, CKS2, CLEC11A, CLK1, CNOT8, COL18A1, COL4A3, CREG1, CRIP1, CRTAM, CSE1L, CSF1, CSF1R, CSF3, CTBP1, CTBP2, CTF1, CTNNBIP1, CUL1, CUL2, CUL3, CUL4A, CUL5, CXCL1, CXCL10, CXCL5, CXCL8, CXCR2, DAB2, DCTN2, DDX11, DERL2, DHPS, DLEC1, DLG1, DLG5, DNAJA2, DNPH1, DRC4, DTYMK, DUSP22, E2F1, E4F1, EBI3, EDN1, EEF1E1, EGFR, EGR4, EHF, EID2, EIF2AK2, EIF5A, EIF5A2, ELANE, ELF4, ELF5, ELN, EMP1, EMP2, EMP3, ENPEP, ENPP7, EPHB4, EPS15, EPS8, ERBB2, ERBB4, EREG, ERF, ERG, ETS1, EVI5, FABP3, FABP6, FABP7, FASTKD4, FES, FGF10, FGF18, FGF4, FGF5, FGF6, FGF7, FGFBP1, FLT1, FLT3, FLT3LG, FLT4, FOSL1, FOXO4, FOXP3, FRK, FSCN1, FTH1, FYRD1, FZD3, GAB1, GAS6, GCG, GFI1B, GHRL, GLI1, GLI2, GLMN, GLP2R, GML, GNL3, GNRH1, GPC4, GPNMB, GPX1, GTPBP4, HCLS1, HDGF, HELLS, HGS, HOXC10, HTR1A, ICOSLG, IFITM1, IFNL1, IFRD2, IGF1, IGF1R, IGFBP4, IGFBP6, IGFBP7, IL11, IL12B, IL12RB1, IL12RB2, IL15, IL15RA, IL18, IL1A, IL1B, IL2, IL21, IL27, IL2RA, IL3, IL31RA, IL4, IL5RA, IL6, IL6R, IL7, IL9, IL9R, ING1, ING4, ING5, INHA, INSIG1, INSL4, IRF2, ISG20, JAG2, KAT2B, KHDRBS1, KIF15, KIF2C, KITLG, KLF10, KLF11, KLF4, KLK8, KRT16, KRT2, KRT4, LAMA1, LAMB1, LAMC1, LAMP3, LDOC1, LGI1, LIF, LMO1, LRP1, LRP5, LRPAP1, LST1, LY86, LYN, MAGED1, MAP3K11, MAPRE1, MAPRE2, MARK4, MAS1, MATK, MCTS1, MDM2, MDM4, MFN2, MIA, MIF, MKI67, MNAT1, MNT, MPL, MS4A2, MST1R, MT3, MTCP1, MXD1, MXI1, MYC, MYO16, NAA35, NAB2, NAMPT, NANOG, NAP1L1, NASP, NCK1, NCK2, NDN, NDP, NDUFS4, NF1, NF2, NME1, NOP2, NOTCH2, NOX4, NPM1, NPY, NR6A1, NRP1, NUDC, NUP62, OPRM1, OSM, OSMR, PA2G4, PAWR, PCNA, PDAP1, PDGFA, PDGFRA, PDS5B, PDZK1, PEMT, PGF, PIM1, PIM2, PLG, PLK1, POLA1, POU1F1, POU3F2, PPARD, PPM1D, PRDM4, PRDX1, PRG4, PRKD1, PRKRA, PRL, PRMT5, PROK2, PRTN3, PTCH1, PTEN, PTHLH, PTK2B, PTN, PTPRC, PYY, QSOX1, RACGAP1, RAF1, RAPGEF3, RARRES1, RASGRP4, RBBP4, RBBP7, RBFOX2, REG1A, REG1B, REG3A, RERG, RHOG, RPS27, RPS4X, RUNX3, S100A11, S100B, S1PR2, S1PR3, SCG2, SCIN, SERPINF1, SERTAD1, SESN1, SFN, SFTPD, SIPA1, SIRPG, SKP2, SLAMF1, SLC29A2, SPDYA, SPHK1, SPOCK1, SRA1, SSR1, SST, SSTR1, SSTR2, SSTR3, SSTR4, SSTR5, STAMBP, STIL, SYK, TACSTD2, TAL1, TBC1D8, TBX2, TBX3, TBX5, TCF19, TCFL5, TCIRG1, TENM1, TFDP1, TGFA, TGFB1I1, TGFB2, TGFBI, TGFBR1, TGFBR2, THPO, TIMELESS, TIMP1, TIPIN, TM4SF4, TNFRSF11A, TNFRSF17, TNFRSF8, TNFRSF9, TNFSF13, TNFSF13B, TNFSF15, TNFSF4, TNFSF8, TNFSF9, TOB1, TOB2, TP53, TP53I11, TPX2, TRAIP, TRIB1, TRIM27, TSC1, TSHR, TSPAN31, TSPO, TSPY1, TTK, TUSC2, TXN, UBE2V2, UBR5, UHRF1, UHRF2, UMOD, USP8, UTP20, VEGFA, VEGFB, VHL, VIP, VIPR1, VTI1B, ZFP36L2, ZMYND11, ZPR1
Column: MOL2-14-2814-s013.xlsx-Sheet1-GSE58812
Caption: Appendix S1. Cell cycle correlation  Click here for additional data file

Genes (313): ABL1, ACVR1, ACVR1B, AFAP1L2, AHR, AIF1, AKAP8, ALOX15B, ANAPC10, ANAPC11, ANAPC2, ANAPC4, ANAPC5, ANLN, APBB1, APBB2, APC, ARAP1, ASNS, ATM, ATR, ATRIP, AURKA, BCAT1, BCCIP, BIRC5, BMP2, BMP4, BMP7, BOLL, BRCA2, BRSK1, BTG3, BTG4, BUB1, BUB1B, CCNA1, CCNA2, CCND1, CCND2, CCND3, CCNE2, CCNG1, CCNG2, CCNK, CCNT1, CCNT2, CCP110, CD28, CDC123, CDC16, CDC20, CDC23, CDC25A, CDC25B, CDC25C, CDC27, CDC37, CDC45, CDC6, CDC7, CDCA5, CDK10, CDK13, CDK2, CDK2AP1, CDK4, CDK5R1, CDK5R2, CDK5RAP1, CDK5RAP3, CDK6, CDK7, CDKN1A, CDKN1B, CDKN1C, CDKN2A, CDKN2B, CDKN2C, CDKN2D, CDKN3, CDT1, CENPE, CENPF, CEP250, CETN1, CETN3, CHEK1, CHEK2, CHFR, CHMP1A, CIT, CITED2, CKAP5, CKS1B, CKS2, CLIP1, CNTROB, CUL1, CUL2, CUL3, CUL4A, CUL5, CXCL8, DBF4, DCTN2, DCTN3, DDB1, DDX11, DHRS2, DIRAS3, DLG1, DLGAP5, DMC1, DTYMK, E2F1, EGF, EGFL6, EIF4G2, EPGN, ERCC2, ERCC3, EREG, ERN1, ESPL1, FANCG, FASTKD4, FBXO5, FOXC1, FOXN3, FOXO4, FYRD1, GADD45A, GAS1, GFI1, GFI1B, GML, GMNN, GPS1, GPS2, GSPT1, GTF2H1, GTPBP4, HCFC1, HERC5, HEXIM1, HEXIM2, HPGD, HSPA2, HUS1, IFNW1, ING4, INHA, INHBA, JMY, KAT2B, KATNA1, KHDRBS1, KIF11, KIF15, KIF22, KIF23, KIF25, KIF2C, KNTC1, KPNA2, KRT7, LATS1, LATS2, LIG3, MAD2L1, MAD2L2, MADD, MAP2K6, MAP3K11, MAP3K20, MAPK12, MCM2, MDM4, MFN2, MLF1, MNAT1, MPHOSPH6, MPHOSPH9, MRE11, MSH4, MSH5, MYC, MYH10, MYO16, NAE1, NASP, NBN, NCAPH, NDC80, NDE1, NEK11, NEK2, NEK6, NOLC1, NOTCH2, NPM1, NPM2, NUMA1, NUSAP1, P3H4, PA2G4, PAFAH1B1, PAM, PBRM1, PCBP4, PDS5B, PFDN1, PIM2, PIN1, PKMYT1, PLAGL1, PLK1, PML, POLA1, POLD1, POLE, PPM1G, PPP1R13B, PPP1R15A, PPP1R9B, PPP5C, PPP6C, PRC1, PRMT5, PRUNE2, PTEN, PTPRC, RABGAP1, RACGAP1, RAD1, RAD17, RAD21, RAD50, RAD51, RAD51B, RAD51D, RAD52, RAD54B, RAD54L, RAD9A, RAN, RASSF1, RB1, RBBP8, RCC1, REC8, RGCC, RHOB, RINT1, RPRM, RUNX3, SAC3D1, SASS6, SERTAD1, SESN1, SH3BP4, SIK1, SKP2, SMAD3, SMC1A, SMC3, SMC4, SPDYA, SPHK1, SPO11, STAG3, STK11, STMN1, STRN3, SUGT1, SUN2, SYCP1, TAF1, TAF1L, TARDBP, TBX3, TENT4A, TGFA, TGFB1, TGFB2, TIMELESS, TIPIN, TMEM8B, TOP3A, TP53, TP53BP2, TPD52L1, TPX2, TRIAP1, TTK, TTN, TUBE1, TUBG1, UBB, UBE2C, UHMK1, UHRF2, UPF1, USH1C, USP16, VIRMA, XPC, XRCC2, ZBTB17, ZNRD2, ZW10, ZWINT
Column: MOL2-14-2814-s013.xlsx-Sheet1-FUSCC
Caption: Appendix S1. Cell cycle correlation  Click here for additional data file

Paper: PMC7607163
